Gene lists read by software from the paper's tables and supplementary files (Rummagene). Names were converted to human gene symbols, whatever the organism studied; row order is not kept.

Genes (13): AXL, EGFR, FGFR1, FLT1, FLT3, FLT4, KDR, KIT, MET, MST1R, RAF1, RET, TEK
Column: 40265_2020_Article_1361.nxml--Unnamed_0
Caption: (half maximal inhibitory concentration [IC50] 0.035 nmol/L), the hepatocyte growth factor receptor MET (IC50 **1**)  Target inhibition of cabozantinib, lenvatinib, sorafenib, and regorafenib [15–18]CabozantinibVEGFR2VEGFR1VEGFR3METAXLFLT3KITRETTIE-2RONFGFR1PDGFRαPDGFRβEGFRRAF1BRAF WTBRAF V600E

Paper: PMC7395054
